Paper: PMC12721125 (part 121 of 164)
Source: Rummagene, which extracts columns of genes from supplementary tables. Genes are given as human symbols even where the study used another organism, and not in the table's order.

Column: peerj-13-20467-s006.xlsx-c5_go_v2023_2_Hs_symbols-Unnamed_557
Genes (302): TBC1D8, VPS39, LRIT3, MAPK3, MASP1, KCNE5, PLCH2, IL17RC, SIRT6, TCF15, OXTR, LOXL2, MBD3L2, SLC8B1, GTSF1, SLC30A5, HSBP1, WNT6, ODF2, UBA5, PRKCD, SFRP2, NOS1, TTK, IL13RA2, PRICKLE1, NSMCE1, USP17L3, MYH11, NAT10, MOXD1, PICK1, SGCG, P3H3, FHIT, USP28, WWOX, STXBP1, MS4A1, GABBR1, SREBF1, NPPC, ZBTB16, RAB3GAP1, MPZL2, GHRHR, FGF8, KLF10, DOLK, PSEN1, ERN2, MBNL2, GADD45A, LSM11, MBOAT4, RNF5, TREM2, SULT1C3, PMAIP1, HDAC3, NOCT, LCK, NIBAN2, PRMT2, TNFRSF1A, SMAD3, NRCAM, KLRF2, OR4X1, DUS2, GABRG2, PRRG4, IRAK3, HAUS6, SYK, NR1D1, KRT24, EXOC2, ODAD3, RIN2, POU1F1, VAMP4, TP63, PIP5K1C, PSMC1, QARS1, SPTBN2, NHERF1, GGA3, NRN1L, TCP1, TCAF2, NCAPH2, OBSL1, FLCN, MKKS, NCLN, TADA2A, HEY2, POLA1, HELZ2, RIF1, SLC6A1, UCP2, SEZ6, SOCS1, G6PC1, PLEK2, IER3, TMBIM1, ERCC6, GPER1, UPF3B, LAMP3, LPCAT1, PIK3R3, LRRC8C, NOBOX, NUMB, KLF2, GJA1, TMC1, GRIP2, PLA2G15, FURIN, PNP, RARA, FARSA, PFKL, SEMA7A, IGF1R, SLC39A11, GAS7, TLR4, GARRE1, TSEN15, PDCD6IP, HERC1, RUFY2, ZC3H12A, SPAG9, ITPKA, FLT4, PLA2G10, TMEM178A, HNRNPK, HLA-DOA, MRPL24, SUPT6H, GBA1, IL18RAP, KRTAP26-1, GCK, INPP5D, POLR2B, SEPTIN9, PHC1, MTOR, MAP3K14, SKP2, RAB10, OR4Q3, TOP2A, HSPA5, IL11, NGF, LIAS, MAP2K1, TMEM109, PARP9, IL18, GAPT, MAD2L1BP, SNRNP35, SRP9, MRPL33, LRSAM1, OTP, IFNA21, KIF14, LPCAT3, XBP1, PPP1CC, PRMT1, MAP1A, RASGRP1, NR3C2, VPS4B, PKD2, METAP1, RNF31, MSX1, UCMA, NR1H4, PFKP, TLX2, MDM2, WFS1, TH, LAMTOR1, SOCS4, PFN2, GLP1R, SNCG, PDE1B, RBM15B, MED23, SLC39A14, PTEN, TAFAZZIN, NUP188, G3BP1, SLC10A7, TMEM37, TRIM11, TYR, TNRC6B, FOXJ1, MT3, TRIB3, POLR2C, TAF9B, UBR3, MMGT1, PTH1R, RRAGA, H2BC8, PYHIN1, MRGPRF, GOLGA5, MYO19, VAX1, PER2, GCNA, MAPKAPK5, IFNL1, OTOP1, LRRK2, POLB, MTSS1, GDF6, NES, FKBP1C, HCK, SYT17, SEPTIN12, PRKD1, METTL16, SERPINI1, MEIS1, TEKT4, PRKCB, TRIM8, FKTN, LRFN1, EPHA1, RBFOX2, YWHAZ, IRGM, LIPA, PLET1, SCLT1, TTC21B, PPP2R2B, ZFYVE16, USE1, FBXL18, SRGAP2C, PIK3R6, SMO, FCN2, LPAR6, TCAP, KCTD17, SERBP1, TRAPPC11, ROBO1, IFITM5, PCID2, ING2, LRFN5, TRIP12, STAT6, IGFBP3, RAPGEF1, PJA2, SASH1, IHO1, STAU1, PARP11, HAMP, TDRP, RAB11FIP3, SLC23A2, NCF2, NPBWR1, PRKAR1B, NAGK, KAT6A, TMEM259, METTL3, IFNW1

Column: peerj-13-20467-s006.xlsx-c5_go_v2023_2_Hs_symbols-Unnamed_558
Genes (302): TCF25, LYG1, HAP1, TLR9, DYNC1H1, FLYWCH1, PLN, PSEN2, ODF2L, TOP2B, PLA2G10, MEAK7, WAC, TRIM13, YAP1, GARIN1A, MYC, LIPA, LAMTOR2, SGCZ, SLC25A1, PDE1C, SULT1C4, ZBP1, PIK3C2A, IRAK4, RAB11FIP2, FIS1, GAS2, RAB14, HELLS, SPAST, HSP90AA1, IL12A, UGDH, TRIM27, SETX, SYNJ1, PRKCD, HAUS7, MFHAS1, SEC13, P2RX2, IL18RAP, KCTD2, RRAGB, SLC25A46, SH2D5, FOXO3, SLIT2, SHB, OCEL1, STYX, TMEM165, PKP2, G3BP2, RARRES2, P2RX1, PSMC2, TMC2, PML, MAP1B, FCN3, SOCS2, FLNA, KLF4, GATA2, IKBKE, GK, SREBF2, RNF6, TBC1D8B, SRPRA, FLCN, IRS1, IFNW1, OXR1, MEIS2, LRTM2, TCF21, MED24, NCK1, PGK1, GABRG3, TRIP4, METTL14, NUP205, GABRB1, NDC80, UCN, MYH13, GMIP, LRP2, G6PD, MSH2, PIP4K2A, NDEL1, TAOK1, EPHA2, MUL1, MAD2L2, ITPKB, PHF1, PPP1R3B, KRT25, NR1D2, SLC39A12, KAT6B, POTEE, NUMBL, NCBP1, RIGI, TSEN2, MAX, SNRNP70, OCLN, KIF15, SMAD7, FUT7, GHRL, ROR1, SOCS5, GAK, UBA6, THRA, TRARG1, MKS1, IER3IP1, IL1B, MPC1, HEYL, VAPA, MAP2K2, KLF11, LPCAT4, RAPGEF2, TMBIM6, GRIPAP1, NICN1, STAU2, SLC30A6, HLA-DOB, PTK2B, TMEM98, ROMO1, IK, MRPL1, TMED2, RAB11FIP4, IFT57, RAC3, PLEKHA1, NR2C1, IL1A, ZC3H15, PSMD10, MSN, PGAM1, HSPA8, NR4A1, URI1, CRIPTO, NRDE2, RBM19, HNRNPL, OR4X2, LRP4, NSMCE2, TAL1, MAPT, LAMTOR5, PKHD1, SETMAR, PGF, VMA12, NOS1AP, PLA2G1B, TERB2, PLG, OCA2, SESN1, GET4, SLC45A3, GDF7, TYRP1, NIBAN2, IGFBP2, LRIG3, VAX2, POLDIP2, SEPTIN14, LRRC8D, LMNA, FGFR2, POU4F1, ERO1A, NRP1, PSG9, USP3, RLN2, NIPBL, USP18, PAX6, SLC6A3, P4HA1, KCNF1, WNT3A, UPP1, SAG, MBD3L2B, PRSS2, SLC16A1, POLR2D, MCM10, GAN, INPP5F, SERBP1, STX4, OR4S1, IFNA2, SS18, MBOAT7, ZDHHC21, PRKAR2B, ERCC6L, LCP2, MT-CO1, NODAL, PCNA, MACROH2A1, MAP3K2, PDE8B, GH1, RBFOX3, HES1, MVK, TNRC6C, TRAPPC12, LRIG1, GCNT2, NPBWR2, PEX10, GBA2, PRKACA, MRPL34, KRTAP27-1, USP17L4, PARP2, TNFSF11, HAPSTR1, RASGRP2, GPIHBP1, TAOK2, SDCBP, FBXL19, PRLR, SYT2, NPR1, TRERF1, METTL3, TSC2, H1-1, LRFN2, LOXL3, PRELID1, PIN1, H2BC9, GOLGA6A, IFNA4, TTN, ZBTB7B, MAPK7, TTC5, EXOC3, SPTBN4, TELO2, MYO9A, ODF1, WNT7A, SUSD4, TEKT5, INHBA, HCLS1, TMEM38A, PRKCQ, POLR2C, PTK2, SNAI1, SOD1, DOLPP1, IL15RA, TADA2B, FARSB, SMPD1, NOD2, POU2F1, MRPL27, NAGLU, KLRK1, PRNP, ZFYVE27, VPS41

Column: peerj-13-20467-s006.xlsx-c5_go_v2023_2_Hs_symbols-Unnamed_559
Genes (301): GDF15, MYH14, NR4A2, TMF1, INPP5K, NR1H2, FBXL2, PHB1, LYG2, FLT3, POLR2E, DPAGT1, GRK2, IRS2, LRRC8E, USP17L5, CRIPTO, OCLN, PLEKHA2, RAB29, RNF213, SRC, POU4F2, TRAPPC13, USP43, ROR2, MECP2, IL12B, TMEM107, KIF16B, SOCS3, RIPK2, NPR2, PDIA4, POTEF, SLC25A13, PPP1R3C, HSP90AB1, WNT8A, MCAT, PRKCA, TENM1, STRN, OR4S2, PTK7, POLE, PRKCZ, GBA3, P4HA2, SEC16A, KCTD21, SLC6A4, LRG1, NME1, TWF1, PIP4K2B, TF, PDE2A, PIK3C3, METTL16, NOS3, ZFYVE28, FLNA, LMO4, NPFF, OBSL1, HES5, SEZ6, TRIB1, TSEN34, SLK, VCL, LRP1, PRELID2, GALK1, PGLYRP1, LRIG3, PRNP, TAS1R2, EXOC4, STXBP1, OR51A2, FKRP, ZFHX2, GK2, HAVCR2, TMEM203, MEX3D, TTC5, WNT7A, VAPB, THRB, NCBP2, IL1RAP, MPO, NRP2, PINK1, RBCK1, LAPTM5, INPP5D, IFNA5, MEIS3, NSD2, GDF9, TMC8, PRKCE, LPGAT1, IGF1, TRERF1, IL1B, PTH, FASTKD2, SLC30A7, NKX2-5, ERP29, KRT26, IL1A, EPHA3, KRTAP29-1, MARK1, SEMA4D, OOEP, GPLD1, TAF1, NCR1, FMN2, SPAST, TBX2, PLA2G3, PPP1R11, LTK, GNA12, FHDC1, IGSF21, RAD1, HAUS8, FUT8, SPATC1, NOS2, MAP1S, WDR76, MRPL35, PLA2G2C, ST3GAL1, GHR, SNRPC, MGLL, MCL1, P2RX2, KLF12, MAD1L1, SCAMP1, PLA2G2A, RNF7, RBM10, SYT3, NODAL, NDE1, PLA2G1B, HOMEZ, MT-ND4, MRPL28, NAXE, ZC3H12A, MED25, PLP1, USP10, VPS4A, IFNB1, FLOT1, NECTIN1, PCARE, UGP2, SMARCC1, HGF, SESN2, NIN, LIPC, MPC1L, SMPDL3A, SSNA1, SYK, NR2E1, SH3GL3, KAT7, PKP4, POLR2D, ODF2, GATA3, PDE4B, PEX12, SULT1E1, PSMD1, UGT1A3, KMT2A, LRFN3, GABRP, MAVS, GALP, TMEM109, SHH, TEK, TRIP6, OFD1, HCST, PROX1, UBA7, RASGRP3, TMEM175, HLA-DPA1, PAK1, NAIP, ZC3HAV1, HCN1, MT1G, PGK2, HERPUD1, MTOR, MBD3L3, ZFP36, GOLGA6B, SLC39A13, GARIN1B, H3-3A, RAB15, PSMD14, SEPTIN2, TCTN1, NSMCE3, IL2, GHSR, UPP2, PRSS3, LAMTOR3, MAP2K3, MAGEL2, ITPKC, RAB8A, MYLIP, DYNC1LI1, P3H4, SERHL2, IFI27, MLH1, SOCS6, SLC39A12, MYD88, PSMC3, TNFSF14, SNAI1, GAL, TOB1, GAS2L1, TESK1, TMEM131L, RBM25, POU2F2, ZBTB16, PLPP3, UTRN, PTPN6, KCNG1, GINS1, TBC1D9, TRIM14, NUP214, PHF10, H1-6, MCM2, TAOK2, TOP3A, LRRC66, RAPGEF3, KLF5, HSPBP1, RAB6C, TEN1, TMEM38B, PATZ1, LRPAP1, PRKCB, VEGFA, OCIAD1, VAMP1, ERCC6L2, MAP3K20, IRF1, SLC16A3, FOXP3, SRPRB, SVEP1, GAPDH, TTF1, TSC2, RPAIN, LEF1, MYB, IL17RA, MRPL10, RRAGC, FCRL3

Column: peerj-13-20467-s006.xlsx-c5_go_v2023_2_Hs_symbols-Unnamed_560
Genes (298): GAPDH, NTN1, MCEE, SOX10, RBPJ, P4HA3, PSME4, MEF2C, PGM1, PJA2, NKX2-6, USP7, INS, USP20, GBA1, CIMAP1A, HCN2, IL17RB, PPARGC1B, LEP, LOX, KCNG2, MAP2, MRPL36, FLOT1, TXK, NDEL1, HCK, GAS2, TEAD2, MROH2B, GRK3, GABRQ, PHB2, GINS2, NUP35, PLA2G3, ZC3H8, KIF17, PPP1R3D, EXOC5, RRAGD, PPM1D, PDE9A, EPHA4, PHF13, NMNAT1, UBE2T, LAMTOR4, TBC1D9B, PLAU, POLR2F, NOS3, ZAN, H1-7, RAB27A, PSMC4, OR4X1, NR1H3, FKBP1B, SLC39A14, IL1RAPL1, RAC1, POLR2E, PDC, RBM27, PEX2, OR51A4, SMPDL3B, TMEM37, P2RX3, SESN3, INPPL1, IRF2, FBXL20, TRIM24, TP53, PTPRC, PDPK1, PVALB, RAF1, PSEN1, MYO16, KMT2E, SNAI2, RAPGEF6, ITPR1, IFNA6, NOS1, MCM5, STXBP2, YWHAG, TTC8, MYC, MUC21, SWAP70, GIT1, FASTKD3, MNS1, TOP3B, IFNG, TMTC3, TRIM15, TAF10, WEE1, NCR3, TJP1, HIF1A, MYLK3, FEM1A, TERT, SLC9A6, VHL, TMEM231, NEDD4, PRKDC, SEPTIN4, MED26, SHANK1, SERINC3, HSPA8, POTEI, HEXB, SULT2A1, ZFP36L1, SEC16B, GPM6B, PRKCE, MTOR, TRAPPC2, OLA1, OPTC, ERN1, SPEN, KLHL12, IGF2, SLC25A16, IL23A, OCIAD2, IGSF5, LYVE1, SOCS7, TSEN54, MGST2, RASGRP4, MRPL3, SRF, TSG101, MAX, PIP4K2C, PLEKHA3, TPCN1, KLF16, PA2G4, FUZ, IL6ST, NCK1, KAT8, PRKCH, DYNC1LI2, ST3GAL2, SLC7A11, RAB7B, GOLGA6C, MBD3L4, SPATC1L, PPP2CB, IL13, IL1B, GAS2L2, LPIN1, PTN, CRIPTO3, NR2E3, HES1, PLXNA1, SF3A2, NPFFR1, SHOC2, LYAR, GALP, LRRC17, PGM2L1, NINL, RIPK3, VAMP2, MAP2K4, NCF1, MYH15, FMR1, LTF, TMEM102, VEGFA, PLA2G4A, TMEM38A, PIK3CA, TESK2, RNH1, PAX5, TNFSF18, DPEP1, HDAC3, PTK2, ROS1, HLA-DPB1, RNF8, LIPF, GDNF, SLC30A8, SEMA7A, SOCS4, TENT4A, USP44, LRFN4, GK5, MRPL11, MEF2A, KCTD5, PML, ZC3H12A, TRH, SSH1, HOPX, HEXA, PRKCG, SSX2IP, UPF1, LRRK2, IL1R1, MPC2, H3-3B, KRT27, MAD2L1, VCPIP1, RPGR, PDX1, NSFL1C, LARP1, FLVCR1, SCAMP5, NKX2-1, RACGAP1, MARK2, TAS2R13, PLEC, ZFYVE9, PLA2G2D, SPG11, URAD, GALK2, SMAD3, SHOX2, PROM2, SYNGAP1, POU2F3, TENM2, TAOK3, HTRA2, KRTAP3-1, NR4A3, TUT4, GNA13, GAL3ST1, NEGR1, PCM1, NSDHL, UGT1A4, OCSTAMP, MAP3K4, GARIN3, METTL17, GDF2, LRP2, SYT4, ESPL1, MAK, ISL1, SLC1A3, NSMCE4A, TBX20, HEY2, NQO1, TMEM176A, TFR2, ZMPSTE24, GJA1, FPR2, MTF1, VPS4B, SMURF1, PRELID3A, RBM11, PTGES2, NOTCH1, GCAT, LRP1, STRN3, OPALIN

Column: peerj-13-20467-s006.xlsx-c5_go_v2023_2_Hs_symbols-Unnamed_561
Genes (300): TFRC, NCK2, LRRN4, PPP1CC, RABGEF1, IL17RC, P2RX4, VCP, UST, PMPCB, PKLR, USP17L7, SOX11, SRBD1, PLA2G3, MESP1, OXTR, MTURN, VPS51, GBA2, SUPT6H, PROX1, HEXIM1, TBX5, HSPB1, RTF2, SLC8A2, GABRR1, NUBP1, PSMD10, ZFP36L2, RBM12, IGF2BP1, NDP, TAF1L, TMEM109, IL23R, KCTD6, TMEM176B, PRELID3B, NTRK2, MIF, KLHL41, RBM39, MYADM, PSMC5, H3-4, IL23A, MEGF8, FYN, LRP4, MRPL12, ZMPSTE24, TPR, FLT1, SNCA, NKX3-2, HEY1, IL15, RNF168, PTPN11, HLA-DQA1, FMO1, GAS2L3, OR4X2, GFAP, SHANK3, MOAP1, LRP2, NECTIN2, FREM1, PPME1, P3H4, SPICE1, LRRC32, ZG16, SMAD4, SMURF2, PRKCH, SINHCAF, HGF, LRFN5, LIPG, OCRL, STRN4, NEDD4L, TYK2, RPL11, KCNIP3, SYT5, PKHD1, NEK7, OLFM1, P4HB, FFAR2, MECOM, SOCS5, MAP3K7, TNFSF4, PRKCI, TRIM17, MACROD1, ITGA1, NME7, PLEKHA4, GARIN4, DPEP2, PDLIM4, IRF3, SLC30A9, UBTF, YWHAH, GPR119, SLC39A2, NAGLU, REG3A, VIM, SSNA1, TESK1, GAL3ST2, NCKAP1L, TSN, WNT10B, PHF20, FAU, PHF14, POLR2G, RNFT1, GINS3, HDAC1, PGM2, LGALS1, GJA5, TENT4B, TMEM38B, NUP54, LAMTOR5, SYK, UROD, ODF4, FNIP1, PAF1, POU3F1, ERN2, VLDLR, HIF1AN, TBCD, TBC1D24, TEAD2, IGFBP3, PLA2G4A, GCDH, SERINC5, KIF18A, TESMIN, RAD1, GNA15, LARP1B, IFNA7, ST3GAL3, PTP4A3, HYAL1, TFAP2A, IL1R1, SLIRP, USP47, PDX1, HDAC6, VMP1, SCARA3, HCN3, PPP2R5C, FOXA2, MECP2, TF, ESR1, GAS6, LYN, TPCN2, STAG1, USP45, GARIN5A, TMIE, NR2F2, MED27, LPIN2, MRPL30, NOS2, TDRD12, MAD2L1BP, RAN, PIK3CB, MPV17, ROBO1, PLEK, MBD3L5, PLA2G6, EXOC6, MS4A3, TSPYL2, MMP12, SEPTIN6, RPH3A, TRIM41, SPG7, KRT28, POTEJ, PCGF3, MAP3K11, NOX5, PDE6B, PDCD5, PRKCG, SLC22A13, VDAC1, SLC27A2, RAB28, ZC3H8, SEC22A, KMT5B, NPFFR2, GLDC, NTF3, SFRP1, PEG3, SETD2, PVALEF, UGT2A1, SULT2B1, TRIB3, SIK1, NKX2-8, NOX4, INCA1, INSM1, ZMYND8, H1-8, MBTPS2, TJP2, DYNC2H1, MRPL37, NOC3L, MEF2B, KCNG3, IFNL1, NR5A1, MAP1A, GOLGA6D, LOXL1, PPP1R3E, PTPRN, SFRP2, ORC2, INS, SYNGR3, GAS2L1, MBOAT1, TWIST1, MAP2K5, INCENP, PLAUR, POLR2F, ZEB1, NR1H2, SORD, TRDMT1, PYCARD, PLXNA2, TUT7, MYH2, IL2, PRLR, GRM1, NSUN2, KRTAP3-2, GDF5, RAC3, IGSF9B, TMEM38A, LRP6, ITPR2, OR51A7, TNF, IFT122, METTL18, PGS1, VAMP3, GIT2, RARA, HOXA1, TRAPPC2B, MICA, RASIP1, SHANK2, MYOCD, EPHA8, KLF2, FKBP4, NR1H4, MTOR

Column: peerj-13-20467-s006.xlsx-c5_go_v2023_2_Hs_symbols-Unnamed_562
Genes (299): FFAR3, VIP, LRP5, FNIP2, MAP2K6, MESP2, IFRD1, SLC25A17, TAP1, SH3BP4, SYT6, MYH3, NPPA, LARGE1, HHIP, EXOC6B, EPHB1, NEURL1, TTBK1, PSME3IP1, POLR2H, NR1H3, STX3, UXS1, PHKA1, PGRMC1, SOD1, NPAP1, HCN4, PRKCZ, PER1, PLA2G4C, ZDHHC17, GDF6, UGT2A2, GARIN5A, ST8SIA2, SYK, NUS1, TJP3, REG3G, NPR3, PPP1R12A, SIRT1, ETNK1, NEDD1, KLF3, HTR1A, GLOD4, LRP2, P2RX5, MRS2, PCGF5, RBM12B, PRKCA, JAGN1, KCNG4, RAD17, TMEM117, PTPN1, ZNF488, GATA1, MMP8, MRPL38, IL21, HOXA10, LRRK2, LUM, DYRK1A, ZNRF2, IKBKB, GPR27, RCC2, SSR1, KIF18B, GABRR2, NOS3, PDIA2, OR51B2, MAD2L2, PDYN, RARB, GJC2, FMO2, GNAI2, TGFB3, TGFBR1, NCR1, USP7, SCARA5, PHF20L1, MICB, RYR1, ZNF268, RAB34, GAS2L2, MT3, KMT5C, P4HA1, PRNP, PDE6C, PPP1R8, FOLH1, IKBKG, SFRP2, PACSIN2, ZP1, MYOZ1, ST3GAL4, ING2, INSIG1, OPRM1, HYAL2, SPOCK1, SYNJ1, PLEK2, TMEM178A, OR51A2, TRPA1, NUCLEOLIN, PDZD11, MOSPD2, ROBO4, FLNA, SH2D3A, OLFM2, GCSH, POLR2G, PAFAH1B2, RAPGEF2, PTTG1, TGFB1, LIPT1, TMEM64, FZD1, TSNAX, P4HTM, MBIP, SNF8, PLEKHA4, IL24, MRPL32, SNRPC, GAL3ST3, NAIP, HFE, NUP58, NRP1, PPIF, FECH, MECP2, HDAC2, GBX1, RAET1E, PYGB, MYOD1, MEF2C, PIK3CG, POU3F2, KLHL6, LGALS3, NKX6-1, SRRM2, MACF1, PLEKHA5, MED28, RACGAP1, MACROD2, PRR5, PHF23, NONO, TWIST1, DPM1, SLC39A3, UPF1, SLIT1, SHANK3, TRIM2, TCHP, LST1, NEFL, TXLNG, SPHK2, KCTD1, IRF4, MYH9, RAB11FIP3, XPC, PTPRN2, IL33R, SEPTIN7, TEK, TMEM38B, PSMC6, H3C1, P2RX7, TRIM24, VCP, ETV6, SLC8A3, TYRO3, GFER, TRAPPC2L, PLA2G1B, INSR, LOXL2, GINS4, PLXNA3, GOLGA7, TAF6L, VPS11, TELO2, SLC2A10, PRKCI, GAS7, WASL, KRT3, MTCL2, SLC31A1, PTPRD, MAP4K3, IL16, FBXL3, RNF19B, SIRPA, OOSP2, MECR, VSTM4, NME2, MAP1B, PPT1, SMCHD1, TEP1, USP17L8, IL10RA, VAMP7, FLT3, HECW2, VPS4A, USP47, FREM2, KRTAP3-3, LPIN3, NR3C1, IL34, NEDD4, VTA1, GAS6, TBCK, METTL3, TEX11, TEAD3, ZFP36L1, MTPN, HLA-DQA2, PPP1R10, ODAD3, NR1I2, TNFRSF1B, SOX15, RPL23, TREX1, HEY2, PLCB1, RPGR, MEOX2, HLA-B, MAGT1, PPARD, PKM, FOXF1, LARP4, TAFAZZIN, STAG2, MYB, IL17RD, MRPL13, IFNA8, NUMA1, NR5A2, IFT140, SEC22B, PHF19, SPOUT1, NTF4, GRM2, TRAP1, MCF2, TRIM5, MC1R, RBM4, KEAP1, MAP4, ITGA5, PLA2G5, RPH3AL, TNIP1, TP53, SERPINF1

Column: peerj-13-20467-s006.xlsx-c5_go_v2023_2_Hs_symbols-Unnamed_563
Genes (297): GOLGA2, NUMB, SOD1, VAMP8, GBA1, MAP1S, GLRX2, MACROH2A1, NCR3, UBE2I, SLITRK1, PRKN, INSIG2, DYRK1B, P4HB, TMT1A, TEX14, PPP3CA, VSX1, MOG, POLR2I, SGSM3, MADD, TMEM63A, FLOT1, PIAS1, ZP2, MTCL2, OR51A4, POLR2H, PDZD7, OGFR, PAH, ROCK1, RBM14, TMEM14A, SPPL2B, TRPC1, POU3F3, SLC2A4, GAL3ST4, ETNK2, OPTN, LGALS9, TEAD1, IL1RAPL1, MAP6, MDK, MICOS10-NBL1, NR6A1, IL23A, SMIM1, ZNF622, KLK3, HIF1A, DPM2, TMEM9, STX4, SH2D3C, NEUROG3, TGFBR2, PLA2G2A, RBM4B, PHACTR2, NUP62, PEX1, FZD4, SIRT2, MXRA8, FMO4, RAD18, GAS2L3, PRR5L, SLIT2, LRP6, USP18, TAF9, NR1I3, TGFBR1, REG4, PAK1IP1, NAPEPLD, SLC39A4, OR10J5, TRIM68, TGFB2, FKRP, SERPINA5, RAET1G, NOTCH1, TGFB1I1, PKN1, RACK1, FREM3, IL4, RPL11, PLEKHA8, LARP1, JAK1, LRAT, SPTLC1, RAB11FIP4, TREX2, PHF23, PLXNA4, LARP4B, NPPB, SYT7, HTR1B, RARA, GABRR3, MET, GNAI3, SOX17, MYC, SLC31A2, PLEKHG2, RPL5, NUDC, MEF2D, RARG, PLEK, KRTAP4-1, P2RX7, VDAC2, HEPACAM2, NEK7, WDPCP, TSR1, HECW1, MED1, STARD9, IL17A, GAS6, PRAME, SPTA1, SOCS4, HLA-DQB1, KCNH1, FOLR1, KRT31, LXN, MT-ATP6, PRR7, HOXA11, VHL, RAB12, MRPL14, NTMT1, PIKFYVE, SYT11, VPS4B, GFRA1, TRIM21, UHMK1, TNIP2, IFNB1, NR3C2, LRP4, TALDO1, MFSD2A, PLET1, LRG1, VIM, OR7C1, MRPL39, GDF7, PLA2G7, URI1, HEYL, PPP2R3C, MYH4, TMSB4X, TAP2, FLT4, MAGI3, NME5, FBXL4, KDM1A, PRKCQ, NEK11, GBX2, NR1H4, KPNA1, SRRM3, TENT4B, MYL12A, TCL1A, PLA2G4F, RAB8A, RCN3, GLI1, GPR68, SORBS1, LTBP3, VPS13B, KHSRP, ITGA6, GLYR1, MYOG, IPO7, MCIDAS, RAB10, GOLGA8A, KLF4, PHKA2, EVA1A, IL27RA, NDUFA7, ST3GAL5, IGF1, N4BP2L2, TRAPPC3, UBQLN1, PTTG1IP, TTN, SCARB1, H2AX, TMEM64, RAB11B, RNF8, ING4, SET, METTL5, PACSIN1, TNFSF10, TP63, FFAR4, HLA-DOA, PPARGC1A, SSR2, PTPN11, INKA1, PPP2CA, IL11, SH3D19, EXOC7, PENK, SLC27A1, MRPL33, LY6G6F, MTMR2, PTCH1, SYNJ2, IL17RE, MPHOSPH9, TENM4, MBTD1, NPHP1, IL36R, TRIM2, SEC23A, TMEM161B, WDR5, OLIG2, MAP2K7, IFT172, MAP7, USP51, KIF19, GATA1, TERB1, H3C10, XRCC3, NR1H2, MED29, ZNF804A, HHLA2, OR51B4, RYR2, PHF2, GDA, NLGN1, PPP1R9B, IRF5, HDAC3, PCNA, NF2, FOXL2, HYAL3, LTA4H, NOP10, PER2, MAIP1, VTI1A, STAT3, VMP1, EPHB2, SHC4, LIPT2, ZFP36L2, PTPRM, GATA4, PRRT1, PAFAH1B1, GRM3, TERF2

Column: peerj-13-20467-s006.xlsx-c5_go_v2023_2_Hs_symbols-Unnamed_564
Genes (304): FN1, VLDLR, NEK2, SLC27A2, KCNH2, NUMA1, PLEKHH2, IL23R, NCR3LG1, PTPN12, EPHB3, PFKFB2, UBQLN2, STIL, INKA2, PPP3CA, TRIM3, SIRT1, NRF1, MCOLN1, TXN, SH3YL1, KDM2A, GAS7, STAT5A, SEC23B, TERF1, WDPCP, LTBP3, MAP2, USP3, NT5C, SYT8, OSR1, IL6, PRTN3, TNIP3, MRPL4, HECW2, RPL23, IL31RA, NF1, DPM3, IFNE, MAEA, TRIT1, FKTN, JAK2, GOLGA8B, SH3GLB1, FBXL5, NPAS4, PNKD, RORA, NMNAT1, TGFB2, MAPK10, PLCG1, POLR2I, RARB, SPTBN1, ZSWIM2, SSR3, LARS1, ITGB1BP1, RAB14, PHRF1, NUP153, TMEM63B, TMPRSS3, NR2C1, PTEN, SCARB2, TSR2, RABEP2, SORD, GATA6, LTF, KLF5, TERF2IP, TMEM98, SSNA1, PLA2G1B, GNAQ, KLK4, VIP, GRM4, GLRX5, FGA, IL17REL, MKKS, NCF1, RAD21, SETX, HGF, MT-ATP8, FAM20B, GOLGA4, FOS, TRIM22, HTR1D, LRRC7, IL12A, TASOR, PRRC1, GCM1, NAXE, MED30, MIF, NEURL3, PAFAH1B1, IL2, HERC2, TACR1, NR1H3, WDR47, RBM8A, NLGN3, PGRMC1, MAGT1, PTPRO, SLC25A31, INHBA, KIF14, GATA3, POU3F4, SLC32A1, SV2A, MDM2, HYAL4, TNF, PIAS3, LRBA, SORL1, OPRM1, MPV17L2, SIRT6, PRNP, HHIP, FOXF2, RELA, MAG, ZFP36L1, GCG, TGFBR1, GEN1, GATA2, TFCP2L1, SIX2, TPRN, KRT2, EXOC8, MRPL34, SHISA6, TMEM161A, TARM1, ZP3, H2BC1, DRC4, TBPL1, SOX18, SLC30A5, IHH, KIF1A, GPHRA, TFDP2, FOSL2, NEMF, UBXN7, MYCBP2, GAB1, RAB11A, OR51B5, LARP6, MRPL15, SYP, TNFSF15, PHF20, SNF8, TRAPPC4, IRF7, LGMN, ZFPM1, POLR2J, GMEB1, MCRS1, VEPH1, GAD1, VPS72, METTL8, P2RY1, RAB44, PRODH, ST3GAL6, IQGAP3, OLFM1, MED12, HDAC6, SLC39A5, HIGD1A, PIGR, MAP3K10, NUP62CL, NTRK1, OSBP2, WFS1, MAD2L1BP, H3C11, USP7, WDTC1, NACC2, NR4A3, LONP2, OR2A4, MGAT3, FLRT1, PPP2CA, MAP6D1, ROCK2, SLIT3, PPARGC1B, NPR1, PRAMEF6, PHKG1, VPS18, IFT20, TRIP4, VHL, OR51A7, USP19, NOP53, SEZ6, KRTAP4-11, PIP4P2, NPM2, SPTLC2, KRT32, PER3, IL17B, GLI2, RPS2, TRIM72, PSEN1, NLGN1, RDX, PABPC1, PLXNB1, IL33, FRMD5, LRP1, MCPH1, INTS9, SLITRK5, TCL1B, PLA2G5, SRRM4, HLA-DQB2, TEX15, TMEM107, FOXO1, VTI1B, PPP2CB, SOCS5, MFAP2, ULK1, GFRA3, PAK1, PCSK4, GALC, RAET1L, PGLYRP1, PLA2G6, MORC3, MVP, RYR3, TGFBR3, GDE1, ZNRF1, MYD88, TERB2, RBBP9, RBM15, PRKCZ, RAB11FIP2, TMEM38A, PAK6, TRPC3, PWWP3A, HIC2, MEIOSIN, PLG, PEX10, MGLL, PAM, LY96, LRP6, RAD23A, MYH6, EVI2B, PPP3CB, MYL9, DYRK2, HLA-DRA, HOXA13

Column: peerj-13-20467-s006.xlsx-c5_go_v2023_2_Hs_symbols-Unnamed_565
Genes (295): SLC27A3, EZH2, MED31, TRPC4, SLC39A6, MGAT5, PGLYRP2, LRP8, ZP4, GFAP, OR51B2, SLC11A1, TEX14, MAP2K1, MED8, RAB23, XYLB, TEX19, UVRAG, PHB1, GPHRB, IL17C, PTPRS, ZFP36L2, IL24, HOXA2, MAP3K11, VPS25, STAC, NPPC, FLAD1, TGFB1, GOLGA5, KRTAP4-12, KRT33A, RTN2, PRDM1, MFAP5, PANK1, TAFA3, NUP214, NT5C1A, MGST2, KLK5, VPS35, TRAF6, IL18R1, NODAL, SLC25A4, VIM, RAD9A, LYN, LBP, SYAP1, LUC7L, ZNRF2, GCM2, PRODH2, SOCS6, PLN, NRL, NR2C2, UBR3, HID1, LRIT1, NCR3, P2RY12, PACSIN2, RAB11B, MYH9, KIF16B, TRMO, RORC, PEX12, TMEM138, TNIP1, DRC4, LGR4, TDG, KCNH3, MRPL40, MAD2L2, MAN1A1, VGLL4, IPO5, SEC24A, RPS3, KDM2B, PRR7, JAK3, SIX1, INIP, TSPO, RARA, GLS, EPHB4, POU4F1, HLA-DRA, UHRF2, H3C12, GALR2, USP51, NLGN2, SPTBN4, TADA3, PTGIS, PPP2R1A, GDNF, SORT1, NUP85, IL6R, POLR2J, RPL5, TBX21, OTP, TMEM63C, FPR2, PLXNB2, SCARF1, GLI3, PIAS1, RAB11FIP5, SYT9, MAP7, HDAC7, TEFM, FSTL3, HYKK, TFRC, MYO10, TRIP4, PIAS4, TMEM38B, SH3GL2, IL12B, PLAAT3, TGFB3, PARD6A, LAG3, TGFBR2, TRIM71, H3-3A, MYD88, IRF8, PTPRK, MME, PYCARD, NF2, WHRN, PHAF1, SLC34A1, SRD5A3, NRIP1, STAT5B, MDFI, FOSL1, PPP3CC, FOXL2, NEURL1, INVS, FAM20C, ITGB2, RBM15B, RORA, PHF21A, SRSF1, MAPK11, MAGEA4, NPR3, SFMBT1, GAD2, TASOR2, HIF1A, VWA8, KIF1B, SOX8, NDFIP1, GFRAL, NCK2, PAK1, OR51E2, TMPRSS6, GMEB2, OTULIN, RBM4, MUL1, SHISA7, MESP1, PAOX, KLF7, OR51B6, HTR1E, SLC35B2, LDLR, PIP5K1A, DPYD, MEX3D, MCOLN2, SIRT1, PLEKHB2, PSEN1, PLCB1, TNF, LPGAT1, OSR1, MRPL16, FBXL6, TRIM23, PLCG2, RCHY1, PPP1R9B, TYRO3, IRX3, GATA6, TPCN1, RAD50, TEX15, STK36, NBR1, FNIP1, TLR1, ZMIZ1, POMC, USP2, HEPH, SSX2IP, TRAPPC5, LUZP1, HLA-DRB1, GRM5, NFE2L2, SCNN1A, EXOC5, FLRT2, SLITRK1, ULK2, WDR19, PFKL, OSGIN1, PKM, WNK1, MT-CO1, SPG7, TMEM238L, NPC1, FOXA1, IFNG, GASK1A, SLITRK6, TSR3, GCK, GNAT1, DYRK3, PRAMEF9, GBA1, NNT, WAC, IL34, SHANK3, RARG, IL20, MYH7, POLR2J2, RABL2B, PSG9, PCYT1B, SIX3, TOMM70, LRP2, PHKG2, MECP2, MRPL35, RECK, GABRB1, NTRK2, PPP1R13L, FGB, SPHK1, MRM2, VNN1, IFT22, NRG1, HHEX, NOX4, NUSAP1, MAGT1, RAPGEF2, SNRPC, IKBKB, NEK3, PRKD1, REN, MDC1, HIGD2A, ST6GAL1

Column: peerj-13-20467-s006.xlsx-c5_go_v2023_2_Hs_symbols-Unnamed_566
Genes (294): WNK2, KRT33B, TMTC2, NLGN3, EPPIN, TDO2, TUT1, GDF11, PKP1, TARM1, P2RY2, VHL, LZTR1, PSEN1, RAN, LRPAP1, WASHC1, MED4, GAL, PIP5K1C, SHOC2, PAK1, KIF1C, LOC100533997, GLS2, TRPC4AP, SPOP, FGL2, MRPL20, KLF8, OVOL2, UBASH3B, INS, IRF9, NUP54, RAD51, ODF1, REST, POLR2J3, TGFBR1, MAP7D1, NSG1, STAP1, MRPL17, TERF1, MRPL36, HK1, RAX, PHF12, TAF9, MAPK13, PTEN, SGPL1, NOC2L, STOML2, DYRK4, MECOM, PRICKLE1, NOG, THBS1, MMP12, PIBF1, PLK2, HTR1F, FRAT1, PARK7, NDFIP1, PARP3, GLIPR2, GASK1B, MAN2B1, HIP1, TLR2, GOLGA7, ZFYVE19, STMN1, KLHDC1, TRMT10C, UTY, PTPRZ1, HLA-DRB1, PIAS2, FOXRED2, MAP2K2, TPCN2, TASP1, NEK4, JUN, EZR, WNT3, LDLR, OSBPL11, SHISA8, VPS28, MAGEL2, PSMB10, MAP3K12, TGFB2, SOS1, NT5C1B, SOX9, SLURP1, KRTAP4-16, RPS7, PORCN, ULK3, FNIP2, SLC34A2, SCNN1B, TNP1, SLC8A2, RARA, RASGRP1, FOXA3, PYHIN1, SEC24B, SYTL4, SYN1, MYOT, MCOLN3, RAB12, IL2RA, OSGIN2, NECTIN2, PFKM, GFI1, PRDX2, PLPP1, MFN2, LYN, PPP3CA, SNX1, IL4, TGFA, NTF3, MAB21L2, IL13, MESP2, LPIN1, GATA6, TRAPPC6A, PEX13, SCARF2, STC1, TSC2, FBXL7, TGFB1, GBA2, TPCN1, KCNH4, H3C13, TRIM24, WNT4, HECW1, FUT1, RAB24, SLC25A5, MDFIC, GBF1, SPMAP2, IFNK, LZTS2, SLC27A4, LRP5, PAK2, RPS19, MAN1A2, PPP2R2D, UFL1, PPP2CA, GCKR, RBPJ, VPS54, SQSTM1, NPS, YDJC, FANCM, RBM17, SRSF4, POLR2J2, RRAS, RASEF, MYO16, RTP1, PXN, SLC39A7, RDM1, OR51B4, NR2E1, SIRT2, TCIRG1, PDE3A, TNFAIP6, UVSSA, TRIM15, PHAX, GH1, SRC, GATAD2B, TMEM17, NTN1, LIF, TFIP11, WAPL, IL17D, TMEM65, GRIN3B, PLXNB3, IL18RAP, NPR2, NQO1, PI4K2A, LAMP1, MYB, MYO5A, NTRK3, KNDC1, FLCN, USP20, IPO7, SPHK2, ZNF683, PRKD2, INO80, OR51D1, GRM6, PGLYRP3, PANO1, GDPD1, HLA-G, PHF8, LRIT3, WHRN, TNF, HFE, MT-CO2, SLITRK2, PTK6, GNB5, POU4F2, IDE, RAB20, MYO1E, OVOL1, ISG15, RGS1, EXOG, NUP88, IQSEC2, LDOC1, NFE2L2, GNL3, IKZF3, IL20RB, SLC35C1, USF1, HIF1A, HOXA3, MGAT3, NFKB1, PLCE1, ITGB3, SIX4, STAC2, PLEKHF1, RPS2, HIPK1, FLRT3, H3-3B, TWF2, NFATC4, KDM3A, PPP2R5A, MEF2A, ST6GAL2, SH3RF1, FOXA2, INPP5F, DPYS, NPAS2, TRMT1, GBP2, PPP3R1, MYH7B, PSMD10, MRPL41, VPS11, PRRT1, MIA3, PLS1, IFT25, GABRB2, MGST3, TPBG

Column: peerj-13-20467-s006.xlsx-c5_go_v2023_2_Hs_symbols-Unnamed_567
Genes (295): INPP5K, TSHR, SLC39A8, STMN2, GFRAL, MDM2, LRPPRC, VRK3, MECP2, POU4F3, MAP2K7, NPM1, EARS2, ZP3, PPP3CA, HLA-A, RPS27A, PTPA, ZBTB20, UXT, GOLPH3, METTL3, TRADD, GBA1, SHOX2, MID1IP1, IQGAP1, RAP1A, TPCN2, FBXL8, TBR1, WDFY3, ULK1, PLS3, MFRP, RERE, WNK3, MGST2, TBC1D10C, LEP, TEC, KLHDC10, GLMN, SP3, NELFB, LPIN2, MAGI2, SEC24C, GAL3ST4, GBP1, PLA1A, MRPS2, JUNB, NEK6, PAK3, SNAP25, SHTN1, NDP, THBS4, WNT1, MEF2B, LRRC10, FLVCR1, KCNH5, RAB14, NEK7, NFE2L2, IL6, MYRF, NGDN, MAP7D2, P2RY6, FUT2, RBCK1, RAB27A, FOXM1, SCNN1D, SHB, MRPL42, IRGC, UBA5, NFKB2, RAB38, GLUD1, PTK2, ODF2, TECR, TRNAU1AP, TRDN, PSMB11, PAK2, TGFBR2, MMP2, DPYSL2, EYA1, TRIM28, GDPD3, IDO1, RFFL, PGLYRP4, IL15, PI4K2A, PEX14, MACIR, MCU, RAD1, PIAS3, MAPK14, SLC34A3, RPTOR, M6PR, GDF5, SLC27A5, KNL1, SLC25A6, PPP2R5D, PCBD1, PLA2G5, SYNJ1, FOXA3, SLITRK3, PPP3R2, PLXNC1, PRLR, MYPN, IFT27, MED6, RDX, STC2, TGFB3, SLCO3A1, INS, RAD51AP1, SKI, MRPL37, GRM7, PFN2, NR2E3, LILRA2, MACROH2A1, WNT5A, MYSM1, ZNF16, PATJ, HEG1, PARN, MAGED1, TGFB1, TRIM25, RASGRP1, FRAT2, ISL1, PSRC1, GABRB3, FMNL3, ST6GALNAC1, STAC3, TAMALIN, HAND1, KRTAP4-2, PPP2R1A, INSR, NPSR1, RAB13, RASGRP3, OSTN, IL10, SLC35D2, PMEPA1, GRIP1, TNFAIP3, MT-CO3, TGFB2, GPATCH11, SPR, FURIN, GPER1, NSG2, TUT4, STEEP1, KDM3B, HIPK2, SRSF7, WNT3A, PSEN2, IL21, PLCG2, FARS2, WDR82, HK2, MAP3K13, RSPO3, SHISA9, FGR, GH2, VPS33B, PRKD3, PI4K2B, NDRG1, KRT34, GFRA1, VCP, NOD2, IRAK3, MYH8, TNP2, TMEM119, FAM107A, PRKACA, TRAPPC6B, PA2G4, SPOPL, NLRC3, HOXA4, SREK1IP1, ULK4, EPPK1, RPS6, PIAS1, PLEKHF2, OSBPL1A, TFPT, LAPTM5, SCRIB, PHF14, PAK4, TMTC4, MEF2C, TLR6, TRMT10A, MYOF, HLTF, TRPC5, UCHL1, IL17F, PPARG, IL3, MAN1B1, KLHL15, TNFRSF11A, MRPL18, TERF2, SNX2, PLSCR1, RHOA, HINFP, GOLGA8G, VPS18, HTR2A, OR51B5, HLA-DRB3, NTRK1, PIH1D1, PDE5A, KIF20A, SRCIN1, SLC11A1, TMIGD3, NT5C2, IL1R1, MAP10, PACRG, TMEM216, POLR2K, IFNL1, SYNDIG1, TACR1, MICOS10-NBL1, GBP3, USF2, MAP1A, HIP1R, GCC2, PRRT2, PRELID1, POLR2J3, RBBP4, SOS2, LEF1, LRRC24, H3C14, NOTCH1, MYD88, OR51E1, RAB10, ITLN1, WRN, RTP2, NUP93, NTN3, NUP58, OGFOD1, USP21, RBM19, NR0B1

Column: peerj-13-20467-s006.xlsx-c5_go_v2023_2_Hs_symbols-Unnamed_568
Genes (297): MAGT1, PI4KA, GBP2, PRKCG, TYK2, MAP3K4, PIK3CA, INSRR, RAD51B, PAFAH1B1, GSG1L, KRTAP4-3, NGEF, HIPK2, MAD1L1, WDFY4, ST6GALNAC2, PRKDC, NTRK2, SPTLC1, VCPIP1, NDRG2, RTRAF, PARD6A, SYNE1, GABRG2, USP11, POLR2L, TNFRSF11B, PICK1, MMP8, IL18, TGFBR3, FOXO1, ZNF207, LEP, SLC36A1, HLA-B, RETREG1, VTI1A, NOG, MAN1C1, PLXND1, POLR3B, PSEN1, PTK2B, TGFBR1, NR2C2, H3C15, PCBD2, SOX9, GDF6, NLRP2B, INPPL1, SPSB1, ISLR2, IFT43, OLIG1, GBP5, FBXO10, NT5E, ULK2, PHF24, RUNX1, PLA2G10, PAX2, KLHDC2, FMR1, FAM110A, TRMT10B, PABIR1, NDST1, HELB, TNFSF11, N4BP1, NCAM2, PRKACA, MED7, TGFB2, DPYSL3, SRSF10, PRMT8, PDGFRA, GGNBP2, STMN3, POLR2K, PTCD3, LILRA4, GH1, TRPC6, UNC119, MAP1B, SYNJ2, RAB29, HMBOX1, MIF, CIMAP1A, SPECC1, TREM2, MAP7D3, N4BP2L2, ITPKB, LRRC59, SCYL2, HAS2, WNK4, TRAPPC8, RIPK2, IL1R2, NEO1, EPS8, SNX6, RASGRP2, PANK2, SSB, POF1B, ZEB2, SKIC8, SLC35F6, TGFBR2, RSAD2, IL22, KRIT1, MAPK1, GHRH, RB1, IFNL4, PLVAP, PAEP, NFAM1, NPM2, LPIN3, MAP2K6, THY1, TRAF3, IL6R, SLC25A4, WDR24, IDO2, HOXA5, EYA2, GCH1, NAGLU, MRPL19, MAPK3, NPVF, PPFIA2, GNAS, TRPA1, MAN1A2, RBM20, RAB21, TBC1D10A, INSC, GRHL1, STEAP2, POU5F1, VPS36, MFSD2A, KIF20B, TDG, FMO1, KCNH6, PAK4, SIGMAR1, NR1D1, FOXN3, IRF4, PICALM, VRK1, RTP3, TERF2IP, IRGM, HMCN2, IL12B, ZBTB7A, PPP3CA, PLA2G6, SNCA, HTR2B, PLEKHN1, FXN, MFF, TRIM71, PARK7, PPP2R3C, LEPROT, KMT5A, OSBPL6, VAX1, SLC8A1, TRUB2, REG3A, NR2F1, RBBP7, FLNB, PHF19, TMED10, MAFB, PARP1, NGRN, NEK7, SMYD3, MYRIP, MT-CYB, RPS3, RAD17, IL31RA, TGDS, RAB35, PPP6C, OR51B6, MRPL38, RBM14, ECI2, WNT10A, TNFRSF10A, KRT35, GLUD2, MIF4GD, RCVRN, NUP98, XDH, TP53, SLC39A9, TMEM203, USP22, HLA-DRB4, RFPL1, PLD1, PTPN1, NFKBIA, PTGER4, RAB39A, GDPD2, GOLPH3L, LRRC32, TRIM26, WRNIP1, PTAFR, MED1, MRPS7, IQGAP2, TFE3, GOLGA8H, OR51E2, RAB14, GBA2, MDM4, IL17D, TMEM231, JUND, FARSA, ZP4, SCNN1G, MIEN1, MAP3K20, GPIHBP1, PNPLA3, PIAS4, FRMD4A, TBX21, KDM4C, HNF1A, MEGF8, OGT, UBE2L3, SHCBP1L, FOXC1, LAT, GRIP2, TNF, HLX, SLITRK4, NT5C3A, SEC24D, MEF2C, SHTN1, NOTCH2, SRSF7, STIL, MYH9, PEX16, FUT3, SLC39A8, WNT5A, TACR2, MCUB, TUT7, MRPL43, SLC27A6, NUP62, PRKCA, GFAP, GALR1, SIPA1, LRRC27

Column: peerj-13-20467-s006.xlsx-c5_go_v2023_2_Hs_symbols-Unnamed_569
Genes (290): PARP1, LRRC8A, IL22RA1, USP24, SELENON, SNX9, LRRC8B, RBM22, FARSB, PRKG1, VPS72, STOM, S100A13, TRMT10C, TNNC1, NUTF2, RAB2A, TGFB1, FAM32A, WDR59, FMO3, GCG, RNASE1, TNFRSF9, GRHL2, ZMPSTE24, MAP3K4, RAB15, MED8, TIAM1, NOL3, MGP, HLA-DRB5, PIK3C2A, IL17F, S100A1, NOTCH3, VDR, REXO1, POTEE, MECOM, PCK2, HOMER1, NAGLU, MAL2, FURIN, TAFAZZIN, NHLRC1, PTCHD1, GOLGA4, SSH1, ZNF324, RTP4, RMP64, TRAPPC9, RBM47, STK11, H3C2, IL1B, MRTO4, PPP3CB, VPS37A, LPL, GPLD1, KIF21A, SIRT2, IST1, HMMR, PAFAH1B1, TCAP, NEK9, MAPK3, HIPK3, NOP53, IL19, PLD2, ST6GALNAC3, SLC9A1, POLR3C, RB1CC1, SHISA6, GCLC, TET1, SLC2A6, OSBPL9, PRKCE, PTK7, RAB7A, NPW, XRCC2, PIK3CG, IFT46, POU5F1B, SPRY1, PRAP1, FLOT1, TGFBR3, SLC51B, PTBP1, MEF2D, NUS1, PRKN, SEC31A, JAK2, NDRG4, LILRB1, GBP3, GBF1, FOXC2, GSK3A, SNCG, NFKBIL1, SIPA1L1, PML, IQGAP3, STAU1, CIMAP1D, HOXA6, MAP3K5, PIN1, TRPC1, DPYSL4, RASGRP3, PJVK, IFNW1, SNCA, SKIL, MAPK8, TRIB3, UPF1, POLR2L, PBOV1, SPIC, WNT7A, LUZP1, SYNGAP1, FOXO1, TRAF3, KDM5A, REG3G, SLC3A2, OR51F1, OPRD1, TRAF6, TSC1, CATSPERQ, NR2F2, PRND, GRIPAP1, SLIT1, TWIST1, EEF1A1, POLR2M, PAWR, PARVA, TRPC7, HLA-C, NAPRT, MCUR1, RAD51C, WWP2, MAFF, TCF7, LAT2, NTRK3, SLC36A2, TGFBR2, RPS7, HTR2C, PLIN1, VTI1B, GEN1, OGG1, NGF, TERT, RD3, VAX2, SPTLC2, GAL, MAN2A1, MRPL2, MNDA, GALR3, PLA2R1, TMEM237, TRIOBP, GH2, FPR2, INSM1, RACK1, TFEB, HIVEP1, KCNH7, SLITRK5, FN1, PTK2B, GH1, RAB3A, IL12RB1, HELLS, ST18, MIF, GOLT1A, SDC1, TGM2, PARP10, PPFIA3, PNPT1, HMG20A, NR1H3, PRKCH, RUBCN, RGL1, VRK2, METRN, PEX19, PTPN22, ING1, EPX, L3MBTL1, FYN, IQGAP1, NPPC, POU4F2, RAD18, GBA3, TGFB3, LEPROTL1, PIEZO1, MYL12B, INSR, KRT1, GHRL, ISG15, NFATC2, MAP2K1, GIGYF2, GLUL, EYA3, NT5C3B, MT-ND1, MAP3K20, SPSB2, MRPL39, SLC25A5, MAD2L2, OR51D1, NAIP, PDILT, FBXO11, IL1RAP, JUP, KRT36, UBE3A, NCK1, PCYOX1, STMN4, PTPMT1, PIH1D1, PHF21A, THY1, TNFRSF10B, PALLD, GDF7, TRIM27, RBPJ, MFSD1, UBA5, OLIG2, TARDBP, MRPL44, STOX1, WDR24, HAVCR2, KLHDC3, MIPEP, WNT10B, MED10, PLA2G2A, IDS, NANOS1, LGALS9, KRTAP4-4, IRGM, IL34, FUT4, MAP9, TMF1, UVRAG, TNNI3
